Paper: PMC13763123
Source: Rummagene, which extracts columns of genes from supplementary tables. Genes are given as human symbols even where the study used another organism, and not in the table's order.

Column: mmc1.docx-0-Genes
Genes (50): XPNPEP2, CACNA1S, SLCO1B1, IFNL3, XRCC1, CYP4F2, EGFR, G6PD, RARG, UGT1A6, CYP3A4, NAT2, CYP2D6, CYP3A5, CES1, HLA-C, IFNL4, ATIC, RYR1, CYP2A6, KIF6, HLA-A, SLC28A3, SCN1A, CYP2C19, MTHFR, ITPA, NUDT15, DPYD, TPMT, ACE, APOE, CYP2B6, HLA-B, F5, ALDH2, HLA-DPB1, SLC19A1, CHRNA5, CFTR, CYP2C9, HLA-DRB1, FCGR3A, ADRB2, ABCG2, UGT1A1, VKORC1, ADD1, CYP2C8, TNF

Column: mmc1.docx-1-Gene_Symbol
Genes (106): SUFU, PMS2, APOE, ATM, ERCC4, BMPR1A, ABCB11, TP53, TGFBR2, SDHD, TSC1, ERCC2, KRAS, EXT2, EXT1, PTCH1, MLH1, ABCB4, RET, ALK, BRAF, EZH2, BAP1, RAD51C, TSC2, DICER1, WRN, CDKN2A, AHCY, FANCI, ARID1A, CDK4, BRIP1, FANCD2, MET, ERCC5, PTEN, MSH6, POLE, NBN, MYC, STK11, HOXB13, FANCL, AGXT, EGFR, ARID2, ATP7B, CDKN1B, PIK3CA, FANCG, TERT, POT1, KIT, SMAD4, FANCC, JAK2, RAD51D, NF1, ERCC3, CHEK2, BRCA1, CDH1, BARD1, CEBPA, MEN1, HRAS, MSH2, TLR4, MUTYH, BLM, EPCAM, SERPINA1, AXIN1, SDHB, RB1, HNF1A, GATA2, ABRAXAS1, CTNNB1, HNF1B, CDC73, SDHA, PDGFRA, ACVRL1, FANCF, HFE, NF2, AXIN2, FLCN, SDHC, TJP2, POLD1, ATRIP, FANCM, VHL, PALB2, TMEM127, FANCE, BRCA2, FANCA, APC, ATG16L1, AKT1, FH, WT1

Column: mmc1.docx-1-Ensembl_ID
Genes (105): EZH2, ERCC4, PDGFRA, PIK3CA, LCA5, KCNG2, ATP7B, PMS2, FANCF, BARD1, MUTYH, NEU1, BRCA2, CDC73, ERCC2, STK11, HFE, NBN, ABCB11, MLH1, VHL, ABRAXAS1, MET, RB1, WT1, ATM, POT1, AGXT, FANCL, NF2, TGFBR2, CHEK2, FLCN, EXT1, GATA2, ACP6, FANCM, SUFU, FANCA, APOE, MSH6, FANCD2, MYC, BRCA1, DICER1, EPCAM, CDK4, AXIN1, BRAF, CTNNB1, KRAS, FANCE, PTCH1, SMAD4, MSH2, CDH1, FANCG, BLM, ARID2, HNF1A, ALK, TSC2, AHCY, TSC1, TJP2, SERPINA1, HNF1B, TERT, CDKN2A, CEBPA, MEN1, TLR4, BMPR1A, AXIN2, AKT1, CDKN1B, BAP1, ATRIP, SDHB, ERCC3, TP53, FANCC, SDHA, JAK2, TMEM127, EGFR, RET, BRIP1, HOXB13, SDHC, PTEN, FANCI, ARID1A, KIT, APC, CYLC1, ACVRL1, WRN, RAD51C, POLE, HRAS, ATG16L1, EXT2, ABCB4, NF1

Column: mmc1.docx-2-Gene; mmc1.docx-3-Gene
Genes (48): JAK2, HNF1B, BAP1, MLH1, AGXT, CTRC, CTC1, BRCA2, SAMD9L, EXO1, ERCC4, MSH3, PALB2, MUTYH, XRCC1, HBB, TP53, HOGA1, ATP7B, IL12RB1, POLE, MC1R, TERT, F5, ATRIP, BRCA1, PIK3CA, FAN1, FANCC, ERCC2, MPV17, CFTR, NF1, PDE11A, EXT2, SERPINA1, FANCA, MCPH1, PALLD, TGFBR2, APC, FH, VEGFA, ERCC6, RAD50, MSH6, CHEK2, DIS3L2

Column: mmc1.docx-4-Gene
Genes (32): PTCH2, MSH2, GRHPR, HFE, ATP7B, MUTYH, TJP2, HOGA1, HBB, PTK2, EXT1, BRCA2, APC, PMS2, SERPINA1, PYGL, MLH1, MSH6, PALB2, CFTR, ACVRL1, FH, PDE11A, ABCB4, AGXT, F5, NHEJ1, TCF4, FANCA, TULP3, RAD51C, RECQL

Column: mmc1.docx-8-Gene
Genes (19): CYP2C8, SLC19A1, CYP3A4, MTHFR, CYP3A5, ITPA, ABCG2, UGT1A1, ADD1, HLA-C, TNF, XRCC1, IFNL4, DPYD, UGT1A9, SLCO1B1, IFNL3, EGFR, ADRB2

Column: mmc1.docx-11-Unnamed_0
Genes (79): BLM, SMARCA4, TMEM127, SAMD9L, FANCG, ERCC5, FANCM, AGXT, PIK3CG, MPV17, APC, FAN1, TLR2, BAP1, CTRC, MUTYH, HNF1B, RECQL5, RAD1, MLH1, BARD1, ATP7B, ERCC2, CTC1, TERT, NTHL1, IL12RB1, SETX, VEGFA, MSH2, EXT2, FH, MLH3, RET, HOGA1, CFTR, BRIP1, TP53, AXIN1, MSH3, ATRIP, SERPINA1, PALB2, MSH6, CASR, DMBT1, HBB, BRCA1, MMP8, NF1, HOXB13, PDE11A, NHEJ1, POLE, ERCC6, ATM, TGFBR2, F5, MCPH1, PMS1, MITF, EXO1, PMS2, RAD50, ERCC4, SBDS, PIK3CA, FANCC, CHEK2, FANCA, XRCC1, BRCA2, FANCD2, JAK2, SLX4, MDC1, TLR4, NBN, LIG3
